Paper: PMC10699850
Gene lists read by software from the paper's tables and supplementary files (Rummagene). Names were converted to human gene symbols, whatever the organism studied; row order is not kept.

Column: vdad148_suppl_supplementary_table_s3.docx-0-Supplemental_Table_3_Description_of_M1_M2_Polarized_Macrophage_Genes25
Caption: detailed list of the gene sets is found in Tables 1 and 2, and **Supplemental Table 3**  Click here for additional data file
Genes (94): CCL5, VCAN, CCL13, BIRC3, SLC4A7, EDN1, FGL2, CD36, P2RY14, CCL23, APOL2, CCL15, APOL1, SLC2A6, AK3, GAS7, PSME2, CA2, TNFSF10, TLR5, HNMT, FAS, HS3ST2, PTX3, CCL19, PFKP, IL6, EGR2, IL15RA, GADD45G, NAMPT, PDGFA, INHBA, IL15, CCR7, HEXB, SPHK1, APOL3, CCL18, HRH1, CLEC7A, SLCO5A1, SLCO2B1, IL7R, IL12B, MS4A6A, PFKFB3, XAF1, CD302, SELENOP, PLA1A, CHN2, IL2RA, ALOX15, TNF, ATF3, HESX1, CXCL11, PSMB9, MSR1, IDO1, TPST2, SLC7A5, P2RY13, CERK, HS3ST1, CHI3L2, BCL2A1, ADK, APOL6, IGF1, IRF1, OAS2, MRC1, LTA4H, LPAR6, TGFBR2, CXCL9, SLC31A2, CXCL10, MAF, CXCR4, CCL20, PSMA2, FN1, IGFBP4, HSD11B1, LIPA, CTSC, IRF7, MS4A4A, TGFBI, OASL, SLC38A6
